Paper: PMC7322878
Gene lists read by software from the paper's tables and supplementary files (Rummagene). Names were converted to human gene symbols, whatever the organism studied; row order is not kept.

Column: 12958_2020_624_MOESM2_ESM.docx-0-Additional_file_2_Primers_used_throughout_this_study; 12958_2020_624_MOESM3_ESM.docx-0-Gene
Caption: followed by 60 °C for 1 min. Primers used were summarized in Additional file **2**  Additional file 2. Primers used throughout this study
Genes (8): CTNND1, CDH5, CTNNA1, CDH6, CTNNB1, CDH12, CDH13, CDH24
